Paper: PMC12729234
Source: Rummagene, which extracts columns of genes from supplementary tables. Genes are given as human symbols even where the study used another organism, and not in the table's order.

Column: 10194_2025_Article_2222.nxml-Table_2-Name; 10194_2025_Article_2222.nxml-Table_3-Target
Genes (5): ATG7, EGFR, ERBB3, HSP90AB1, MET

Column: 10194_2025_2222_MOESM1_ESM.xlsx-Table_S3-Table_S3_MR_results_of_the_586_significant_genes_from_TG
Genes (567): AARSD1, ABHD12, ABHD17C, ABI1, ABO, ACADL, ACADVL, ACOT8, ACSL6, ACTR10, ACYP1, ADCK2, ADCY3, ADD3, AFAP1, AHNAK, AHNAK2, AIDA, AKAP13, AKR1B1, AKR1D1, ALDH2, ALPK1, AMPD2, ANKRD26, ANKRD29, ANO2, ANO5, ANXA2, AP2A1, AP2A2, APPBP2, APRT, ARHGAP20, ARHGAP28, ARHGEF40, ARL14EP, ARL8B, ARNT, ASB8, ASL, ASNSD1, ASPNAT, ATF7IP, ATG12, ATG13, ATG7, ATOX1, ATP5PO, ATP8B4, ATXN3, B4GALT6, BAZ1A, BCL2, BIRC2, BMS1, BORCS8, BRD3, BRMS1L, BROX, BRWD1, BTAF1, BTBD8, BUD23, C1QBP, C1S, C1orf122, C8orf82, CACFD1, CACNG2, CADPS2, CAMK2N2, CAMKK2, CAMSAP1, CBX1, CCDC149, CCDC82, CCK, CDC42EP4, CDH11, CDH9, CDIP1, CDK12, CDK2AP1, CDK9, CDV3, CEBPB, CES4A, CHAMP1, CHD1, CHL1, CHMP2A, CHMP5, CISD2, CKMT1A, CLEC2L, CNN3, CNNM1, CNNM2, CNRIP1, CNTNAP1, COA1, COL28A1, COL4A4, COMMD6, COPS5, COPZ1, CORO7, COX6C, CPED1, CRBN, CREBRF, CRLS1, CRY2, CSGALNACT2, CTIF, CXADR, CYSTM1, DAPK3, DBI, DCAF16, DCUN1D5, DDX24, DENND1B, DENND5A, DHX30, DIPK1A, DLD, DLGAP3, DMAC2, DMXL1, DMXL2, DNAJA3, DNAJC18, DNMT3A, DUSP5, DYNLL2, EAPP, EDNRB, EEF1A2, EGFR, EGLN1, EID2, EIF2B5, ELK4, ELOVL4, EML6, ENO2, EPB41L3, ERBB3, ERBIN, ERC1, ETV1, EVA1C, EXOC4, EYA1, EZR, FAM117B, FAM89B, FAM8A1, FBXO21, FBXO7, FEZ1, FGF7, FN1, FN3KRP, FOCAD, FRMPD1, FSD1, GADD45B, GALNT10, GALT, GCC2, GCN1, GFM1, GFOD2, GFPT1, GIT2, GLO1, GPCPD1, GPR27, GPRC5B, GPRIN3, GRIK4, GRM4, GSDME, GSN, GSTP1, HAUS2, HBA2, HDAC7, HEATR5A, HECTD2, HECTD4, HELLS, HEXIM1, HEY2, HHATL, HIGD2A, HLF, HMGCR, HMGN3, HOOK2, HS2ST1, HSP90AB1, HSPA8, HSPB7, ICA1L, ID2, IER3IP1, IFI44, IFT81, IGFBP2, IGFBP6, INA, INPP4B, INSM2, IP6K2, IRAK3, ITPR2, JAM3, JAZF1, JUND, KATNAL2, KBTBD2, KCNAB1, KCNK4, KCNQ5, KCTD16, KCTD20, KDM1A, KHDC1, KIF2A, KIF3B, KIFC2, KLF9, KLHL21, KPNA3, LACC1, LANCL1, LATS1, LCORL, LEPROTL1, LETM1, LIMS1, LIN7A, LIN7C, LITAF, LMAN2L, LMNA, LPP, LRCH1, LRRC23, LRRC3B, LSS, LUC7L3, LXN, LYRM7, MACF1, MAN2A1, MANBAL, MAP1LC3B, MAP2K4, MAPK11, MAPK9, MARF1, MBTPS1, MCAM, MED15, MEDAG, MET, MICU1, MIMS1, MLST8, MLXIP, MMD, MMP24OS, MOB2, MORN2, MPI, MPPED2, MRPL18, MRPL51, MRPL55, MRPS27, MRPS33, MRS2, MSC, MX1, MXRA7, MYH14, MYT1L, NAA25, NAMPT, NAV1, NBEAL1, NCOR1, NDFIP1, NDRG2, NDUFAF3, NDUFS3, NDUFS8, NECTIN3, NEDD8, NEK4, NELL2, NFASC, NIPSNAP1, NKIRAS2, NLGN2, NLK, NMD3, NMRK1, NOL4L, NOSIP, NPNT, NSFL1C, NT5C3B, NUDC, NUDT4, NUS1, OCIAD1, OCIAD2, OGFRL1, OLFML2A, OSBP2, OTUD4, OXNAD1, PAAF1, PANK2, PCF11, PCMT1, PDE10A, PDLIM1, PDZRN4, PER3, PFDN1, PGCKA1, PGD, PHACTR2, PHACTR3, PHTF1, PID1, PIGK, PIGT, PIK3CD, PIN1, PITPNB, PLA2R1, PLCB3, PLEKHA3, PLEKHA5, PLEKHO1, PLK2, PLSCR3, PLXNA2, PLXNA4, PMVK, POLR2A, POLR2K, POLR3H, POU4F3, PPCS, PPFIBP1, PPP1CB, PPP1CC, PPP1R16A, PRC1, PRCP, PRDX5, PREPL, PRKCD, PRKD1, PRKG1, PRR13, PSMD3, PTCD2, PTGDS, PTK2, QTMAN, RAB30, RABAC1, RABGAP1L, RAD54L2, RALGAPA1, RAMP3, RANBP10, RAP1A, RCC2, RCHY1, RDH11, RDH12, REPS1, RETREG3, REV3L, REX1BD, RGS12, RGS4, RIMBP2, RIMS1, RIPOR1, RNF139, RNF149, RNF213, RNF217, RNF26, RPA3, RPL10A, RPL27, RPL29, RPL5, RPRD2, RPS10, RPS23, RPS26, RPS3A, RPS6KL1, RPS7, RPSA, RREB1, RTN2, RUNDC1, S100A16, SBNO1, SCAND1, SCAPER, SCN11A, SDR16C5, SEC14L5, SEC22C, SEC24A, SECISBP2L, SEMA3B, SERPINA3, SFXN3, SGCB, SH3BGRL3, SHOC2, SIGMAR1, SLC17A6, SLC22A3, SLC23A2, SLC25A17, SLC25A22, SLC33A2, SLC35E3, SLC35F1, SLC37A1, SLC38A2, SLC39A13, SLC7A11, SLC8A1, SLIT2, SLTM, SMIM12, SNAPC3, SNCAIP, SNRNP200, SNRPC, SNTG2, SNU13, SOD3, SPARC, SPATA2, SPCS2, SPSB4, SPTSSA, SRP54, SRRM4, ST6GAL1, ST6GALNAC6, STAM, STIM2, STMN3, STOM, SUCLG2, SUGP2, SUSD1, SWT1, SYNE1, SYNJ2, TADA2B, TAF11, TANC1, TANC2, TBCA, TBPL1, TCF12, TCHP, TCP1, TEAD1, TESC, TGFA, THSD7A, TMA7, TMBIM4, TMEM135, TMEM170A, TMEM8B, TMX4, TNIP1, TOM1L2, TOMM22, TOMM34, TOMM6, TOR1AIP2, TPD52, TPD52L1, TPD52L2, TPM1, TPM2, TPPP3, TRIAP1, TSC2, TSPAN14, TSTD2, TTL, TTN, TUBG2, TUBGCP4, TUFM, TWF2, UBAC1, UBL3, UBR2, UCP2, UFL1, UHMK1, UNC45A, UQCC1, UQCR10, URB1, URM1, VGLL4, VPS18, WAC, WASHC2A, WBP11, WBP1L, WFDC1, WIPI2, XAF1, XPNPEP3, YBEY, YBX3, YIPF5, YTHDC2, ZBTB35, ZBTB46, ZC3H8, ZCWPW2, ZDHHC8, ZEB2, ZFYVE19, ZNF227, ZNF235, ZNF264, ZNF281, ZNF385A, ZNF483, ZNF559, ZNF609, ZNF626, ZNF652, ZNF654, ZNF75A, ZNF780B

Column: 10194_2025_2222_MOESM1_ESM.xlsx-Table_S3-Unnamed_1
Genes (569): AARSD1, ABHD12, ABHD17C, ABI1, ABO, ACADL, ACADVL, ACOT8, ACSL6, ACTR10, ACYP1, ADCK2, ADCY3, ADD3, AFAP1, AHNAK, AHNAK2, AIDA, AKAP13, AKR1B1, AKR1D1, ALDH2, ALPK1, AMPD2, ANKRD26, ANKRD29, ANO2, ANO5, ANXA2, AP2A1, AP2A2, APPBP2, APRT, ARHGAP20, ARHGAP28, ARHGEF40, ARL14EP, ARL8B, ARNT, ASB8, ASL, ASNSD1, ASPNAT, ATF7IP, ATG12, ATG13, ATG7, ATOX1, ATP5PO, ATP8B4, ATXN3, B4GALT6, BAZ1A, BCL2, BIRC2, BMS1, BORCS8, BRD3, BRMS1L, BROX, BRWD1, BTAF1, BTBD8, BUD23, C1QBP, C1S, C1orf122, C8orf82, CACFD1, CACNG2, CADPS2, CAMK2N2, CAMKK2, CAMSAP1, CBX1, CCDC149, CCDC82, CCK, CDC42EP4, CDH11, CDH9, CDIP1, CDK12, CDK2AP1, CDK9, CDV3, CEBPB, CES4A, CHAMP1, CHD1, CHL1, CHMP2A, CHMP5, CISD2, CKMT1A, CKMT1B, CLEC2L, CNN3, CNNM1, CNNM2, CNRIP1, CNTNAP1, COA1, COL28A1, COL4A4, COMMD6, COPS5, COPZ1, CORO7, COX6C, CPED1, CRBN, CREBRF, CRLS1, CRY2, CSGALNACT2, CTIF, CXADR, CYSTM1, DAPK3, DBI, DCAF16, DCUN1D5, DDX24, DENND1B, DENND5A, DHX30, DIPK1A, DLD, DLGAP3, DMAC2, DMXL1, DMXL2, DNAJA3, DNAJC18, DNMT3A, DUSP5, DYNLL2, EAPP, EDNRB, EEF1A2, EGFR, EGLN1, EID2, EIF2B5, ELK4, ELOVL4, EML6, ENO2, EPB41L3, ERBB3, ERBIN, ERC1, ETV1, EVA1C, EXOC4, EYA1, EZR, FAM117B, FAM89B, FAM8A1, FBXO21, FBXO7, FEZ1, FGF7, FN1, FN3KRP, FOCAD, FRMPD1, FSD1, GADD45B, GALNT10, GALT, GCC2, GCN1, GFM1, GFOD2, GFPT1, GIT2, GLO1, GPCPD1, GPR27, GPRC5B, GPRIN3, GRIK4, GRM4, GSDME, GSN, GSTP1, HAUS2, HBA2, HDAC7, HEATR5A, HECTD2, HECTD4, HELLS, HEXIM1, HEY2, HHATL, HIGD2A, HLF, HMGCR, HMGN3, HOOK2, HS2ST1, HSP90AB1, HSPA8, HSPB7, ICA1L, ID2, IER3IP1, IFI44, IFT81, IGFBP2, IGFBP6, INA, INPP4B, INSM2, IP6K2, IRAK3, ITPR2, JAM3, JAZF1, JUND, KATNAL2, KBTBD2, KCNAB1, KCNK4, KCNQ5, KCTD16, KCTD20, KDM1A, KHDC1, KIF2A, KIF3B, KIFC2, KLF9, KLHL21, KPNA3, LACC1, LANCL1, LATS1, LCORL, LEPROTL1, LETM1, LIMS1, LIN7A, LIN7C, LITAF, LMAN2L, LMNA, LPP, LRCH1, LRRC23, LRRC3B, LSS, LUC7L3, LXN, LYRM7, MACF1, MAN2A1, MANBAL, MAP1LC3B, MAP2K4, MAPK11, MAPK9, MARF1, MBTPS1, MCAM, MED15, MEDAG, MET, MICU1, MIMS1, MLST8, MLXIP, MMD, MMP24OS, MOB2, MORN2, MPI, MPPED2, MRPL18, MRPL51, MRPL55, MRPS27, MRPS33, MRS2, MSC, MX1, MXRA7, MYH14, MYT1L, NAA25, NAMPT, NAV1, NBEAL1, NCOR1, NDFIP1, NDRG2, NDUFAF3, NDUFS3, NDUFS8, NECTIN3, NEDD8, NEK4, NELL2, NFASC, NIPSNAP1, NKIRAS2, NLGN2, NLK, NMD3, NMRK1, NOL4L, NOSIP, NPNT, NSFL1C, NT5C3B, NUDC, NUDT4, NUS1, OCIAD1, OCIAD2, OGFRL1, OLFML2A, OSBP2, OTUD4, OXNAD1, PAAF1, PANK2, PCF11, PCMT1, PDE10A, PDLIM1, PDZRN4, PER3, PFDN1, PGCKA1, PGD, PHACTR2, PHACTR3, PHTF1, PID1, PIGK, PIGT, PIK3CD, PIN1, PITPNB, PLA2R1, PLCB3, PLEKHA3, PLEKHA5, PLEKHO1, PLK2, PLSCR3, PLXNA2, PLXNA4, PMVK, POLR2A, POLR2K, POLR3H, POU4F3, PPCS, PPFIBP1, PPP1CB, PPP1CC, PPP1R16A, PRC1, PRCP, PRDX5, PREPL, PRKCD, PRKD1, PRKG1, PRR13, PSMD3, PTCD2, PTGDS, PTK2, QTMAN, RAB30, RABAC1, RABGAP1L, RAD54L2, RALGAPA1, RAMP3, RANBP10, RAP1A, RCC2, RCHY1, RDH11, RDH12, REPS1, RETREG3, REV3L, REX1BD, RGS12, RGS4, RIMBP2, RIMS1, RIPOR1, RNF139, RNF149, RNF213, RNF217, RNF26, RPA3, RPL10A, RPL27, RPL29, RPL5, RPRD2, RPS10, RPS23, RPS26, RPS3A, RPS6KL1, RPS7, RPSA, RREB1, RTN2, RUNDC1, S100A16, SBNO1, SCAND1, SCAPER, SCN11A, SDR16C5, SEC14L5, SEC22C, SEC24A, SECISBP2L, SEMA3B, SERPINA3, SFXN3, SGCB, SH3BGRL3, SHOC2, SIGMAR1, SLC17A6, SLC22A3, SLC23A2, SLC25A17, SLC25A22, SLC33A2, SLC35E3, SLC35F1, SLC37A1, SLC38A2, SLC39A13, SLC7A11, SLC8A1, SLIT2, SLTM, SMIM12, SNAPC3, SNCAIP, SNRNP200, SNRPC, SNTG2, SNU13, SOD3, SPARC, SPATA2, SPCS2, SPSB4, SPTSSA, SRP54, SRRM4, ST6GAL1, ST6GALNAC6, STAM, STIM2, STMN3, STOM, SUCLG2, SUGP2, SUSD1, SWT1, SYNE1, SYNJ2, TADA2B, TAF11, TANC1, TANC2, TBCA, TBPL1, TCF12, TCHP, TCP1, TEAD1, TESC, TGFA, THSD7A, TMA7, TMBIM4, TMEM135, TMEM170A, TMEM8B, TMX4, TNIP1, TOM1L2, TOMM22, TOMM34, TOMM6, TOR1AIP2, TPD52, TPD52-MRPS28, TPD52L1, TPD52L2, TPM1, TPM2, TPPP3, TRIAP1, TSC2, TSPAN14, TSTD2, TTL, TTN, TUBG2, TUBGCP4, TUFM, TWF2, UBAC1, UBL3, UBR2, UCP2, UFL1, UHMK1, UNC45A, UQCC1, UQCR10, URB1, URM1, VGLL4, VPS18, WAC, WASHC2A, WBP11, WBP1L, WFDC1, WIPI2, XAF1, XPNPEP3, YBEY, YBX3, YIPF5, YTHDC2, ZBTB35, ZBTB46, ZC3H8, ZCWPW2, ZDHHC8, ZEB2, ZFYVE19, ZNF227, ZNF235, ZNF264, ZNF281, ZNF385A, ZNF483, ZNF559, ZNF609, ZNF626, ZNF652, ZNF654, ZNF75A, ZNF780B

Column: 10194_2025_2222_MOESM1_ESM.xlsx-Table_S6-Table_S6_MR_results_of_the_significant_genes_from_human_brain
Genes (980): ABAT, ABCC8, ABCC9, ABHD12, ABHD17C, ACCS, ACMSD, ACP3, ACTR10, ACVR1B, ADAM12, ADAMTS6, ADAMTS7, ADAMTS9, ADCY3, ADCY8, ADD3, ADGRG7, ADI1, AFG1L, AGFG1, AGO2, AIDA, AIFM2, AIRE, AIRIM, AK3, ALDH16A1, ALDH3B1, ALG14, ALKBH8, ALLC, ALPK1, ANKAR, ANKDD1A, ANKDD1B, ANKMY2, ANKRD17, ANKRD29, ANKRD36, ANLN, ANO2, ANO7, AP2A2, AP2B1, APBB2, APMAP, APOLD1, ARAP1, ARB2A, ARHGAP1, ARHGAP27, ARHGEF11, ARHGEF26, ARHGEF7, ARK2C, ARL14EP, ARL17B, ARL3, ARMH1, ARPC3, ARRB2, ARSB, ARSI, ASAP1, ASB8, ASCC2, ASNS, ASNSD1, ATG10, ATG12, ATG7, ATIC, ATL2, ATN1, ATP5F1C, ATXN3, AURKC, AUTS2, AVL9, AXIN1, BACE2, BAZ2B, BBOX1, BCAR1, BHMT, BICC1, BICD1, BLTP3A, BMP8A, BMS1, BRD3, BRWD1, BTBD16, BTBD9, BTN2A2, BTN3A1, BTN3A2, C10orf67, C12orf76, C17orf67, C19orf18, C1QTNF6, C2orf80, C3orf38, C5orf34, CACHD1, CALCOCO2, CALHM2, CAMKK2, CANX, CAPN9, CAPRIN2, CARF, CARMIL1, CATSPERG, CATSPERZ, CBY1, CCDC122, CCDC148, CCDC178, CCDC28A, CCDC40, CCDC50, CCDC66, CCDC82, CCHCR1, CCN3, CCNO, CCS, CD200, CD276, CD300LF, CD4, CD55, CD63, CDA, CDC42, CDC42SE1, CDC7, CDH1, CDH2, CDKN1B, CDKN2A, CEMIP, CENPK, CEP152, CEP41, CEP70, CEP78, CEP85, CFAP300, CFDP1, CGGBP1, CHEK1, CHKA, CKAP5, CLEC11A, CLEC18B, CLIP1, CLIP4, CMC1, CMSS1, CMTM6, CMTM7, CNNM1, CNNM2, CNOT1, CNTFR, COL24A1, COL26A1, COL28A1, COL5A3, COLEC11, COLEC12, COQ5, CPA4, CPEB2, CPSF6, CPXM2, CR1L, CRABP2, CRACD, CRLF3, CRNKL1, CRYZ, CSDC2, CSGALNACT1, CSNK2A2IP, CSPG5, CTNNA2, CUX1, CXADR, CYB5R1, CYP26A1, CYP2D6, CYP8B1, DAAM2, DAGLA, DBN1, DCAKD, DCBLD2, DCDC1, DCHS2, DCUN1D2, DCUN1D4, DDX25, DDX55, DEPTOR, DGKD, DHFR2, DHRS1, DHRS4L2, DHX29, DHX36, DIP2C, DIPK1A, DISC1, DLD, DMAC2, DMGDH, DNAAF4, DNAH17, DNAI4, DNAJA3, DNAJB11, DNAJC10, DNAJC27, DNAJC5, DNALI1, DNM1, DOT1L, DPH1, DPP4, DRD4, DSCC1, DSE, DUSP14, DYRK3, DYSF, E2F1, EAPP, ECE2, EEF2, EEPD1, EFHC1, EGFL7, EGFR, EGLN1, EHD4, EIF2A, EIF2AK3, EIF3C, ELF2, ELMOD3, ELOVL7, ELP1, EMC6, EMID1, ENDOD1, ENDOV, ENOX1, ENPEP, EPC1, EPX, ERAP1, ERBB3, ERC1, ERGIC1, ESRRB, EXOC6, EXOSC5, F11, FAAP20, FAF1, FAM107A, FAM131C, FAM163A, FAM174A, FAM227A, FAM241A, FAM43A, FAM81B, FBXW11, FBXW12, FBXW8, FCF1, FCHO2, FECH, FEZ2, FFAR1, FGD4, FGGY, FGL2, FHIP1A, FLAD1, FLNB, FLOT1, FOCAD, FRS3, FTCDNL1, FUBP1, FURIN, FYCO1, GAB2, GABBR2, GALC, GALNT10, GALNTL6, GALT, GAS2, GBA2, GCN1, GCNT7, GEMIN5, GFM1, GGT1, GGT7, GHRL, GLG1, GLMP, GLT8D1, GMCL1, GNAI1, GNB3, GNPTAB, GOLGA8N, GOT1, GPATCH11, GPATCH2L, GPI, GPN2, GPR132, GPR171, GPR176, GPRC5C, GPX3, GRIK4, GSN, GTF2A1, GTF2F1, GTF3C4, GYPE, HACE1, HAPLN4, HAUS6, HAUS8, HDAC5, HEATR5A, HEPACAM, HES1, HEY2, HFM1, HLA-C, HMBS, HMGXB3, HOPX, HORMAD1, HPGD, HPS1, HSD17B1, HSD17B11, HSD17B14, HSD17B7, HSP90AB1, HSPB9, HTR4, HTRA2, HYAL3, HYCC1, ICA1L, IER2, IFFO1, IFI27L1, IFI44, IFT38, IFT88, IGF1R, IGFL4, IGSF8, IKZF5, IL17D, IL17RE, IL5, INA, INAFM2, INPP5K, INSM1, INSR, INSYN1, INTS7, IPPK, IRAG1, ISG20L2, ISYNA1, ITGA2, ITGA2B, ITGA6, ITGB5, ITIH2, IZUMO4, JAG1, JAKMIP3, JRK, KANK1, KANSL1, KATNAL1, KCNAB1, KCNIP1, KCNMB1, KCNN3, KCTD1, KCTD10, KDM5B, KIAA0040, KIAA0586, KIF17, KIF1B, KIF24, KIF27, KIF3A, KIRREL3, KLHL1, KLHL27, KMT5A, KNOP1, KNSTRN, KPNA3, KTN1, LACC1, LACTB, LANCL1, LATS1, LCN12, LDHAL6A, LEMD2, LGALSL, LGMN, LLGL1, LMO7, LORICRIN, LOXL2, LPIN1, LPIN3, LRCH1, LRP1, LRP2, LRRC37A, LRRC8A, LRRFIP1, LRRTM3, LSS, LXN, LY6G5C, LYVE1, MACROH2A1, MAD2L2, MAEL, MAGI2, MAN2A1, MANBA, MANEA, MAPDA, MAPK13, MAPKAPK5, MAPT, MASTL, MCC, MDN1, ME2, ME3, MED15, MEF2D, MEI1, MEIOC, MET, METTL24, MGMT, MIA3, MICU1, MIER1, MINAR2, MINDY2, MIX23, MLF1, MLKL, MMD, MMP16, MMP24, MMP24OS, MMRN1, MMS22L, MORC2, MPC1, MRLN, MROH8, MRPL1, MRPL42, MRPS27, MRS2, MSL1, MST1, MTCH2, MTCL1, MTERF2, MTERF3, MTF1, MTHFSD, MTMR7, MTREX, MUC6, MX1, MXD3, MYH9, MYO15A, N4BP2, N4BP3, NAALADL2, NAMPT, NAV1, NAV3, NBPF3, NCAPH, NCKIPSD, NCOA7, NDRG4, NDUFV1, NEDD8, NEK4, NEK6, NELFCD, NEO1, NF1, NFYC, NID2, NINJ1, NINL, NLRC3, NMRAL1, NMT2, NOC3L, NPAS3, NPIPB9, NRP1, NT5C2, NT5DC1, NTAN1, NTAQ1, NTN4, NUDCD2, NUDT2, NUP160, NUP43, NUP98, NXN, NYNRIN, OAZ1, OBSCN, OGFOD2, OLFM2, OPTC, OR51E2, OSBPL5, OSGEP, PABPN1, PANK2, PBX1, PCBD2, PCBP2, PCDH15, PCNA, PCNX1, PDC, PDCD6IP, PDE4B, PDPN, PECR, PEPD, PER3, PEX1, PEX12, PGD, PGM2L1, PGS1, PHF5A, PHGDH, PHYHD1, PI16, PIGB, PIK3CD, PIK3R4, PIP4P2, PIWIL2, PLA2G5, PLCE1, PLD5, PLD6, PLEKHA1, PLEKHA8, PLEKHF2, PLEKHH2, PLEKHH3, PLEKHM1, PLPP3, PLSCR4, PNPO, POC5, POFUT2, POLD2, POLE2, POLK, POLR3G, POLR3H, POMZP3, POU3F3, PPARD, PPFIA2, PPFIBP1, PPFIBP2, PPIE, PPP1R16A, PPP2R3C, PPP3CC, PPT1, PPWD1, PRB1, PRDM6, PRKCD, PRKD1, PRKD2, PRKRA, PROM1, PRPF4, PRPSAP1, PRR5, PRTG, PSMB5, PTGER3, PTOV1, PTPN7, PTPRF, PTPRS, PURG, PXDNL, PYGB, PYROXD2, QSOX1, QTMAN, RAB24, RAB3IL1, RAB6A, RAB8B, RABGAP1L, RAD52, RAD9A, RADIL, RALBP1, RALGAPA1, RANBP17, RAP1A, RAPGEF1, RAPGEF3, RAPH1, RARRES1, RARS1, RASA3, RASGEF1C, RBAK-RBAKDN, RBBP8, RBM22, RC3H1, RCCD1, RCVRN, RECK, RECQL4, REV1, RFNG, RFWD3, RFXAP, RGPD8, RHBDL3, RIN3, RINL, RIOK2, RIPK1, RIPK2, RNF114, RNF123, RNF126, RNF144A, RNF149, RNF166, RNF169, RNF175, RNF19B, RNF208, RNF213, RNF6, ROBO3, RPIA, RPS26, RPS6KB2, RRP15, RSAD2, RSBN1, RSPO3, RUFY1, RWDD2B, S100A13, SART3, SBF2, SCAMP3, SCAPER, SCN1A, SCT, SDC3, SEC14L2, SEC14L5, SEC23A, SEMA3F, SERHL2, SERP1, SERPINB9, SERPINI2, SERTAD4, SETD9, SETMAR, SF3A3, SFMBT1, SFT2D2, SFTPC, SGO1, SGSH, SH2B1, SH2B3, SH3BP5, SHISA5, SIPA1L1, SIRT4, SLC18B1, SLC22A3, SLC22A4, SLC25A21, SLC25A27, SLC27A2, SLC2A4RG, SLC35F5, SLC38A2, SLC41A1, SLC44A3, SLC45A1, SLC5A6, SLC5A9, SLC7A5, SLC7A6, SLC9C2, SLC9D1, SLCO1C1, SLCO2A1, SLFN12, SMYD2, SNAPIN, SNCA, SNCAIP, SNIP1, SNRPC, SNUPN, SNX2, SNX33, SOBP, SOX15, SP1, SPAG1, SPAG8, SPATA4, SPECC1, SPEN, SPPL2A, SPRY1, SPSB2, SPTLC2, SPTSSB, SPX, SRARP, SREBF1, SRGAP3, SSBP2, SSC5D, SSR1, SSR2, ST7L, ST8SIA5, STAM, STAT6, STAU2, STIM2, STK10, STK4, STN1, STX10, STX2, SUSD1, SYCP3, SYF2, SYNE3, SYNJ2, SYT14, SYTL3, TAF2, TAGAP, TANC1, TANGO2, TAPT1, TASOR2, TBC1D16, TBC1D19, TBCK, TCF3, TCP11L1, TEKT5, TESC, TEX29, TFDP1, TFEB, TGOLN2, THPO, THRAP3, THUMPD2, TIPE3, TJP2, TLK1, TLR4, TMEM116, TMEM120B, TMEM144, TMEM201, TMEM229B, TMEM260, TMEM50B, TMEM51, TMEM87B, TMIGD2, TMPRSS11D, TMPRSS5, TOE1, TOGARAM2, TOM1L1, TP53TG5, TPST2, TRA2A, TRAPPC13, TRAPPC8, TRIAP1, TRIM28, TRIM67, TRIM9, TRMT10A, TRMT61B, TRMT9B, TRPM7, TRPM8, TSACC, TSGA10, TSKS, TSKU, TSPAN11, TSPOAP1, TTC21A, TTC28, TTC7B, TTL, TUBE1, TUBG2, TULP2, TULP4, TXNRD2, UAP1, UBA7, UBAC1, UBE2I, UBN2, UBR7, UBXN11, UBXN6, UHRF2, UNC79, UPB1, UST, UTP25, VAT1, VAV3, VEZF1, VNN2, VOPP1, VPS16, VPS28, VPS33B, VPS35L, VPS4A, VSX1, VWA5B2, WASHC2A, WASL, WBP1L, WBP2NL, WBP4, WDR1, WDR4, WDR64, WDR73, WDSUB1, WEE1, WFDC1, WFIKKN1, WHRN, WSCD2, XAF1, XIRP2, XPNPEP3, XPO5, XRRA1, YAP1, YBEY, YEATS4, YLPM1, YPEL4, YTHDC2, ZBED5, ZBTB17, ZBTB38, ZBTB47, ZBTB5, ZC3H7B, ZCCHC2, ZCCHC7, ZDHHC14, ZDHHC20, ZDHHC24, ZFAND4, ZFTRAF1, ZFYVE19, ZFYVE28, ZIC4, ZMIZ1, ZMIZ2, ZNF107, ZNF146, ZNF160, ZNF18, ZNF2, ZNF207, ZNF236, ZNF250, ZNF256, ZNF263, ZNF266, ZNF304, ZNF337, ZNF347, ZNF407, ZNF415, ZNF418, ZNF444, ZNF462, ZNF467, ZNF469, ZNF487, ZNF552, ZNF559-ZNF177, ZNF589, ZNF628, ZNF680, ZNF730, ZNF76, ZNF761, ZNF77, ZNF831, ZSWIM6, ZSWIM7, ZYX

Column: 10194_2025_2222_MOESM1_ESM.xlsx-Table_S6-Unnamed_1
Genes (980): ABAT, ABCC8, ABCC9, ABHD12, ABHD17C, ACCS, ACMSD, ACP3, ACTR10, ACVR1B, ADAM12, ADAMTS6, ADAMTS7, ADAMTS9, ADCY3, ADCY8, ADD3, ADGRG7, ADI1, AFG1L, AGFG1, AGO2, AIDA, AIFM2, AIRE, AIRIM, AK3, ALDH16A1, ALDH3B1, ALG14, ALKBH8, ALLC, ALPK1, ANKAR, ANKDD1A, ANKDD1B, ANKMY2, ANKRD17, ANKRD29, ANKRD36, ANLN, ANO2, ANO7, AP2A2, AP2B1, APBB2, APMAP, APOLD1, ARAP1, ARB2A, ARHGAP1, ARHGAP27, ARHGEF11, ARHGEF26, ARHGEF7, ARK2C, ARL14EP, ARL17B, ARL3, ARMH1, ARPC3, ARRB2, ARSB, ARSI, ASAP1, ASB8, ASCC2, ASNS, ASNSD1, ATG10, ATG12, ATG7, ATIC, ATL2, ATN1, ATP5F1C, ATXN3, AURKC, AUTS2, AVL9, AXIN1, BACE2, BAZ2B, BBOX1, BCAR1, BHMT, BICC1, BICD1, BLTP3A, BMP8A, BMS1, BRD3, BRWD1, BTBD16, BTBD9, BTN2A2, BTN3A1, BTN3A2, C10orf67, C12orf76, C17orf67, C19orf18, C1QTNF6, C2orf80, C3orf38, C5orf34, CACHD1, CALCOCO2, CALHM2, CAMKK2, CANX, CAPN9, CAPRIN2, CARF, CARMIL1, CATSPERG, CATSPERZ, CBY1, CCDC122, CCDC148, CCDC178, CCDC28A, CCDC40, CCDC50, CCDC66, CCDC82, CCHCR1, CCN3, CCNO, CCS, CD200, CD276, CD300LF, CD4, CD55, CD63, CDA, CDC42, CDC42SE1, CDC7, CDH1, CDH2, CDKN1B, CDKN2A, CEMIP, CENPK, CEP152, CEP41, CEP70, CEP78, CEP85, CFAP300, CFDP1, CGGBP1, CHEK1, CHKA, CKAP5, CLEC11A, CLEC18B, CLIP1, CLIP4, CMC1, CMSS1, CMTM6, CMTM7, CNNM1, CNNM2, CNOT1, CNTFR, COL24A1, COL26A1, COL28A1, COL5A3, COLEC11, COLEC12, COQ5, CPA4, CPEB2, CPSF6, CPXM2, CR1L, CRABP2, CRACD, CRLF3, CRNKL1, CRYZ, CSDC2, CSGALNACT1, CSNK2A2IP, CSPG5, CTNNA2, CUX1, CXADR, CYB5R1, CYP26A1, CYP2D6, CYP8B1, DAAM2, DAGLA, DBN1, DCAKD, DCBLD2, DCDC1, DCHS2, DCUN1D2, DCUN1D4, DDX25, DDX55, DEPTOR, DGKD, DHFR2, DHRS1, DHRS4L2, DHX29, DHX36, DIP2C, DIPK1A, DISC1, DLD, DMAC2, DMGDH, DNAAF4, DNAH17, DNAI4, DNAJA3, DNAJB11, DNAJC10, DNAJC27, DNAJC5, DNALI1, DNM1, DOT1L, DPH1, DPP4, DRD4, DSCC1, DSE, DUSP14, DYRK3, DYSF, E2F1, EAPP, ECE2, EEF2, EEPD1, EFHC1, EGFL7, EGFR, EGLN1, EHD4, EIF2A, EIF2AK3, EIF3C, ELF2, ELMOD3, ELOVL7, ELP1, EMC6, EMID1, ENDOD1, ENDOV, ENOX1, ENPEP, EPC1, EPX, ERAP1, ERBB3, ERC1, ERGIC1, ESRRB, EXOC6, EXOSC5, F11, FAAP20, FAF1, FAM107A, FAM131C, FAM163A, FAM174A, FAM227A, FAM241A, FAM43A, FAM81B, FBXW11, FBXW12, FBXW8, FCF1, FCHO2, FECH, FEZ2, FFAR1, FGD4, FGGY, FGL2, FHIP1A, FLAD1, FLNB, FLOT1, FOCAD, FRS3, FTCDNL1, FUBP1, FURIN, FYCO1, GAB2, GABBR2, GALC, GALNT10, GALNTL6, GALT, GAS2, GBA2, GCN1, GCNT7, GEMIN5, GFM1, GGT1, GGT7, GHRL, GLG1, GLMP, GLT8D1, GMCL1, GNAI1, GNB3, GNPTAB, GOLGA8N, GOT1, GPATCH11, GPATCH2L, GPI, GPN2, GPR132, GPR171, GPR176, GPRC5C, GPX3, GRIK4, GSN, GTF2A1, GTF2F1, GTF3C4, GYPE, HACE1, HAPLN4, HAUS6, HAUS8, HDAC5, HEATR5A, HEPACAM, HES1, HEY2, HFM1, HLA-C, HMBS, HMGXB3, HOPX, HORMAD1, HPGD, HPS1, HSD17B1, HSD17B11, HSD17B14, HSD17B7, HSP90AB1, HSPB9, HTR4, HTRA2, HYAL3, HYCC1, ICA1L, IER2, IFFO1, IFI27L1, IFI44, IFT38, IFT88, IGF1R, IGFL4, IGSF8, IKZF5, IL17D, IL17RE, IL5, INA, INAFM2, INPP5K, INSM1, INSR, INSYN1, INTS7, IPPK, IRAG1, ISG20L2, ISYNA1, ITGA2, ITGA2B, ITGA6, ITGB5, ITIH2, IZUMO4, JAG1, JAKMIP3, JRK, KANK1, KANSL1, KATNAL1, KCNAB1, KCNIP1, KCNMB1, KCNN3, KCTD1, KCTD10, KDM5B, KIAA0040, KIAA0586, KIF17, KIF1B, KIF24, KIF27, KIF3A, KIRREL3, KLHL1, KLHL23, KLHL27, KMT5A, KNOP1, KNSTRN, KPNA3, KTN1, LACC1, LACTB, LANCL1, LATS1, LCN12, LDHAL6A, LEMD2, LGALSL, LGMN, LLGL1, LMO7, LOXL2, LPIN1, LPIN3, LRCH1, LRP1, LRP2, LRRC37A, LRRC8A, LRRFIP1, LRRTM3, LSS, LXN, LY6G5C, LYVE1, MACROH2A1, MAD2L2, MAEL, MAGI2, MAN2A1, MANBA, MANEA, MAPDA, MAPK13, MAPKAPK5, MAPT, MASTL, MCC, MDN1, ME2, ME3, MED15, MEF2D, MEI1, MEIOC, MET, METTL24, MGMT, MIA3, MICU1, MIER1, MINAR2, MINDY2, MIX23, MLF1, MLKL, MMD, MMP16, MMP24, MMP24OS, MMRN1, MMS22L, MORC2, MPC1, MRLN, MROH8, MRPL1, MRPL42, MRPS27, MRS2, MSL1, MST1, MTCH2, MTCL1, MTERF2, MTERF3, MTF1, MTHFSD, MTMR7, MTREX, MUC6, MX1, MXD3, MYH9, MYO15A, N4BP2, N4BP3, NAALADL2, NAMPT, NAV1, NAV3, NBPF3, NCAPH, NCKIPSD, NCOA7, NDRG4, NDUFV1, NEDD8, NEK4, NEK6, NELFCD, NEO1, NF1, NFYC, NID2, NINJ1, NINL, NLRC3, NMRAL1, NMT2, NOC3L, NPAS3, NPIPB9, NRP1, NT5C2, NT5DC1, NTAN1, NTAQ1, NTN4, NUDCD2, NUDT2, NUP160, NUP43, NUP98, NXN, NYNRIN, OAZ1, OBSCN, OGFOD2, OLFM2, OPTC, OR51E2, OSBPL5, OSGEP, PABPN1, PANK2, PBX1, PCBD2, PCBP2, PCDH15, PCNA, PCNX1, PDC, PDCD6IP, PDE4B, PDPN, PECR, PEPD, PER3, PEX1, PEX12, PGD, PGM2L1, PGS1, PHF5A, PHGDH, PHYHD1, PI16, PIGB, PIK3CD, PIK3R4, PIP4P2, PIWIL2, PLA2G5, PLCE1, PLD5, PLD6, PLEKHA1, PLEKHA8, PLEKHF2, PLEKHH2, PLEKHH3, PLEKHM1, PLPP3, PLSCR4, PNPO, POC5, POFUT2, POLD2, POLE2, POLK, POLR3G, POLR3H, POMZP3, POU3F3, PPARD, PPFIA2, PPFIBP1, PPFIBP2, PPIE, PPP1R16A, PPP2R3C, PPP3CC, PPT1, PPWD1, PRB1, PRDM6, PRKCD, PRKD1, PRKD2, PRKRA, PROM1, PRPF4, PRPSAP1, PRR5, PRTG, PSMB5, PTGER3, PTOV1, PTPN7, PTPRF, PTPRS, PURG, PXDNL, PYGB, PYROXD2, QSOX1, QTMAN, RAB24, RAB3IL1, RAB6A, RAB8B, RABGAP1L, RAD52, RAD9A, RADIL, RALBP1, RALGAPA1, RANBP17, RAP1A, RAPGEF1, RAPGEF3, RAPH1, RARRES1, RARS1, RASA3, RASGEF1C, RBAK-RBAKDN, RBBP8, RBM22, RC3H1, RCCD1, RCVRN, RECK, RECQL4, REV1, RFNG, RFWD3, RFXAP, RGPD8, RHBDL3, RIN3, RINL, RIOK2, RIPK1, RIPK2, RNF114, RNF123, RNF126, RNF144A, RNF149, RNF166, RNF169, RNF175, RNF19B, RNF208, RNF6, ROBO3, RPIA, RPS26, RPS6KB2, RRP15, RSAD2, RSBN1, RSPO3, RUFY1, RWDD2B, S100A13, SART3, SBF2, SCAMP3, SCAPER, SCN1A, SCT, SDC3, SEC14L2, SEC14L5, SEC23A, SEMA3F, SERHL2, SERP1, SERPINB9, SERPINI2, SERTAD4, SETD9, SETMAR, SF3A3, SFMBT1, SFT2D2, SFTPC, SGO1, SGSH, SH2B1, SH2B3, SH3BP5, SHISA5, SIPA1L1, SIRT4, SLC18B1, SLC22A3, SLC22A4, SLC25A21, SLC25A27, SLC27A2, SLC2A4RG, SLC35F5, SLC38A2, SLC41A1, SLC44A3, SLC45A1, SLC5A6, SLC5A9, SLC7A5, SLC7A6, SLC9C2, SLC9D1, SLCO1C1, SLCO2A1, SLFN12, SMYD2, SNAPIN, SNCA, SNCAIP, SNIP1, SNRPC, SNUPN, SNX2, SNX33, SOBP, SOX15, SP1, SPAG1, SPAG8, SPATA4, SPECC1, SPEN, SPPL2A, SPRY1, SPSB2, SPTLC2, SPTSSB, SPX, SRARP, SREBF1, SRGAP3, SSBP2, SSC5D, SSR1, SSR2, ST7L, ST8SIA5, STAM, STAT6, STAU2, STIM2, STK10, STK4, STN1, STX10, STX2, SUSD1, SYCP3, SYF2, SYNE3, SYNJ2, SYT14, SYTL3, TAF2, TAGAP, TANC1, TANGO2, TAPT1, TASOR2, TBC1D16, TBC1D19, TBC1D7, TBCK, TCF3, TCP11L1, TEKT5, TESC, TEX29, TFDP1, TFEB, TGOLN2, THPO, THRAP3, THUMPD2, TIPE3, TJP2, TLK1, TLR4, TMEM116, TMEM120B, TMEM144, TMEM201, TMEM229B, TMEM260, TMEM50B, TMEM51, TMEM87B, TMIGD2, TMPRSS11D, TMPRSS5, TOE1, TOGARAM2, TOM1L1, TP53TG5, TPST2, TRA2A, TRAPPC13, TRAPPC8, TRIAP1, TRIM28, TRIM67, TRIM9, TRMT10A, TRMT61B, TRMT9B, TRPM7, TRPM8, TSACC, TSGA10, TSKS, TSKU, TSPAN11, TSPOAP1, TTC21A, TTC28, TTC7B, TTL, TUBE1, TUBG2, TULP2, TULP4, TXNRD2, UAP1, UBA7, UBAC1, UBE2I, UBN2, UBR7, UBXN11, UBXN6, UHRF2, UNC79, UPB1, UST, UTP25, VAT1, VAV3, VEZF1, VNN2, VOPP1, VPS16, VPS28, VPS33B, VPS35L, VPS4A, VSX1, VWA5B2, WASHC2A, WASL, WBP1L, WBP2NL, WBP4, WDR1, WDR4, WDR64, WDR73, WDSUB1, WEE1, WFDC1, WFIKKN1, WHRN, WSCD2, XAF1, XIRP2, XPNPEP3, XPO5, XRRA1, YAP1, YBEY, YEATS4, YLPM1, YPEL4, YTHDC2, ZBED5, ZBTB17, ZBTB38, ZBTB47, ZBTB5, ZC3H7B, ZCCHC2, ZCCHC7, ZDHHC14, ZDHHC20, ZDHHC24, ZFAND4, ZFTRAF1, ZFYVE19, ZFYVE28, ZIC4, ZMIZ1, ZMIZ2, ZNF107, ZNF146, ZNF160, ZNF18, ZNF2, ZNF207, ZNF236, ZNF250, ZNF256, ZNF263, ZNF266, ZNF304, ZNF337, ZNF347, ZNF407, ZNF415, ZNF418, ZNF444, ZNF462, ZNF467, ZNF469, ZNF487, ZNF552, ZNF559-ZNF177, ZNF589, ZNF628, ZNF680, ZNF730, ZNF76, ZNF761, ZNF77, ZNF831, ZSWIM6, ZSWIM7, ZYX
